Paper: PMC13711767
Source: Rummagene, which extracts columns of genes from supplementary tables. Genes are given as human symbols even where the study used another organism, and not in the table's order.

Column: 12859_2026_6566_MOESM1_ESM.csv--source
Genes (649): HESX1, QRICH1, CEBPZ, MEF2D, KAT7, LCOR, NR1H2, PREB, KDM5C, CHD8, ZNF219, POU2F1, TRIM8, AR, CBFB, ZSCAN26, ZEB2, ZNF281, ZNF746, ZNF274, KMT2D, HEY2, SOX8, CREB3L4, TRIM25, HOXA5, CNOT4, SMAD2, NFYB, HDAC4, PAWR, NPM1, E2F4, TFEC, ZBTB7B, ZMYND11, RFXANK, ZNF79, NR1I2, RUVBL1, ZBTB7A, USF1, HDAC7, NR1I3, FOXO3, MEF2A, ZBTB44, CREBL2, HLF, HLX, NR0B2, TBX2, ARNT, NFATC4, NFATC1, KDM5B, HOXD1, HMGXB4, NFX1, VDR, TRIM24, NFE2L2, GFI1, APBB1, HMGA1, PLSCR1, IKZF3, NCOA3, CREB3L2, IRF3, ZHX3, CREB3L1, RORA, ZNF444, NONO, SRF, RBPJ, ATF6, MAML1, NKX3-2, FOS, DTX1, NDN, MECP2, ZNF503, NFKB1, TOX3, ATF7, RXRA, HOPX, AEBP1, TCF21, DMAP1, FGF2, ATF6B, MLXIP, HSF1, RFX1, PCGF2, ZNF250, KDM3B, RYBP, HOXA4, FLI1, PIAS1, BATF, NFIL3, IRF5, BATF2, NR2F6, GTF3A, THAP9, EIF2S1, SP4, EID1, BMAL1, LRRFIP1, GABPA, BTAF1, PARP9, ARID1B, HCFC1, SMCR8, STAT5A, ARID5B, HOXA9, NFATC2, ZBTB16, NR4A1, BAP1, HIVEP3, ZEB1, THAP11, HNF1B, BRD4, TBX21, SP3, STAT3, NKRF, PURA, NFE2L1, SNW1, KAT6B, TAF4, NFATC3, AKNA, ZMYND8, NR5A2, ATF4, FOXK2, TFCP2L1, NRIP1, PHF5A, PRRX1, ZKSCAN3, SLC2A4RG, EBF3, ERF, TAF5, KLF2, KDM2A, TFAM, CXXC1, GRHL1, CNOT7, HDLBP, KDM2B, SUPT20H, IRF7, PTMS, ZBTB33, SRSF2, SMAD4, FOXP4, RXRB, RAI1, TAF1, PRDM4, KDM6B, JARID2, SPEN, MYC, TRPS1, ZNF85, ONECUT2, SSRP1, RERE, MRTFA, HTATIP2, CUX2, DNAJC1, MIER1, MAX, ID1, PPARA, NOTCH1, PCBD1, FOSB, FOXJ3, TBX15, HDGF, ZBTB38, E2F1, NRG1, ST18, PIN1, ZBTB17, HNRNPA1, PBX2, ADNP2, EEF1D, TCF3, GTF2I, CREB3L3, MAFF, IKZF2, MAFB, STAT2, NRF1, SON, KLF16, WWTR1, MBD3, ZNF350, RORC, FREM1, DEAF1, YAP1, ZNF217, IRF2, ENO1, PEG3, NCOA2, DMRTA1, TSC22D1, YBX1, ZBTB4, NFIB, EP300, SMARCB1, HAND2, FOXP1, GATA4, CEBPA, BPTF, IRF6, ZNF263, SMAD9, ZBED1, PRDM5, HEYL, CREBBP, ZNF384, ZFHX4, CRTC2, JUN, CNBP, THRA, FLYWCH1, ANKRD11, SMAD5, SMAD7, NUCKS1, MACC1, POU5F1, NCOA6, YBX3, RBCK1, MEIS1, FOXO1, PIAS2, REST, MAFG, CDC5L, NR2F2, SIN3A, NCOR2, HMGA2, SOX7, RREB1, COPS5, GATAD2B, RAD21, FOXJ2, SKI, POU2F2, SUPT3H, MAML2, TFAP4, ING4, KDM6A, UNC13B, METTL3, ELF1, HIF3A, FOXA2, MNT, PELP1, NAB2, JUND, CGGBP1, KDM5A, MED15, ZBTB2, ATF3, RFXAP, TP53, MTF2, CTNNB1, NR3C2, TSG101, CTBP2, ZNF195, ARID1A, CC2D1A, ATF2, ASCL1, KAT6A, NR3C1, HIPK2, IKZF4, RPRD1B, ZMIZ1, MYH9, CEBPE, KAT2B, MAF, ZNF268, DNMT3A, HOXB7, HDAC9, PBX1, HIC1, ELF2, FOXM1, AEBP2, BHLHE40, BMI1, ZNF140, MECOM, HOXB4, NFAT5, RB1, PARP14, NR4A3, DENR, HBP1, TEAD1, HMGB2, NFIX, ZKSCAN7, TRIB3, ZXDA, SPI1, TLE3, HMG20B, HIVEP1, BCLAF1, GTF2IRD1, MYOCD, LITAF, CTCF, NCOA1, PPARGC1A, GTF2B, IKZF1, JUNB, KLF12, PHF20, URI1, STAT5B, FOXA1, KAT2A, RELB, ZNF362, TCF12, ZNF148, LMO4, HOXB3, KMT2A, HHEX, REL, CEBPG, HNF1A, YY1, SALL1, TERF2, MED23, ZBTB20, SIN3B, BRD7, IRF8, NFKBIE, APC, VEZF1, XPC, UBP1, RUNX1, ELK3, CARF, TCF20, EIF5A, KLF13, STXBP1, TFDP2, RUNX3, YY2, NR1H4, FOXS1, MLX, SP100, RCOR2, ATF5, ELK4, ZNF382, ZGLP1, PROX1, TBPL1, KLF5, HOXC10, ELK1, NSD2, MAFK, CUX1, FUS, SIM2, CREM, SOX5, PURB, NR1H3, TCF4, MLXIPL, TP53BP1, ERG, PHF1, ZNF383, FOXP2, HMGB1, TFE3, CIC, TLE5, PARK7, ARID3A, ARHGAP35, NPAS2, STAT4, GMEB1, DAXX, PRMT5, SREBF2, MYBL2, GRHL3, SMARCA1, TRIM14, ESRRB, TFCP2, SMARCA5, GATA6, ZSCAN18, RUNX2, TOX2, FHL2, SNAI1, HOXD4, ZNF24, MTA1, SMARCE1, ZNF417, SMARCA4, FOSL2, TSHZ1, NFYA, SP1, DR1, CAMTA1, LDB1, SOX17, TRRAP, TBX3, CREB1, VHL, MBD2, PHF8, ZBTB12, LYAR, HDAC1, STAT6, ZBTB10, FOSL1, PIAS4, CDK5RAP2, PHB1, IRF1, SP2, FOXK1, ZFPM1, NCOR1, ADNP, ESRRA, CEBPB, PPARG, UBTF, DIDO1, ZNF174, RNF14, MBD1, NFKB2, TRIM15, SOX4, PML, TRIM5, POU6F1, ZNF395, ETV4, ATRX, SMAD1, SOX18, PATZ1, NR4A2, ZNF184, AATF, BRCA1, ZNF316, BACH1, TBL1XR1, KLF15, SNAI2, KMT2B, SFPQ, PBRM1, PRDM1, KAT8, KLF6, DDIT3, MKX, CITED2, DNMT1, GLI1, TRIM21, NR2F1, KLF4, TRIM27, ELF4, AIP, HDAC5, NR2C2, BCL3, PARP10, ONECUT1, NFKBIB, TSHZ3, ETS1, TBL1X, DRAP1, ZBTB14, EZH2, KAT5, PRDM2, SF1, JDP2, TCFL5, ALX1, RFX5, EGR3, DNMT3L, RARG, IRF4, RLF, SKIL, PA2G4, ZHX2, TGFB1I1, ZSCAN9, FOXA3, NFYC, MTA2, ETV5, EGR1, ZFX, NR5A1, SRCAP, ZNF160, ZNF224, CTBP1, TRIM22, MED1, SMAD3, HDAC3, ID3, CREG1, MAZ, ATXN1, ARID5A, SND1, AHR, USF2, DDX5, CLOCK, GLI2, DNMT3B, SIRT1, APEX1, NFIC, CEBPD, EWSR1, NACC1, NR6A1, MED14, RORB, HMBOX1, MTA3, ABL1, ZNF322, PHOX2B, SIRT6, KLF3, ZNF451, CHD4, TFDP1, ZBTB5, TFEB, NFIA, ZNF135, ZGPAT, E2F7, TTF1, HNF4A, CC2D1B, RELA, TCF7L2, ZNF436, PRDM10, ISL1, ARID4A, ZBTB8A, DNAJC2, TLE1, NR1D1, IRF9, ZNF143, SMARCC1, ETV6, PIR, TBP, STAT1, ZNF304, TRIM28, TFAP2A, SREBF1
